Gene lists read by software from the paper's tables and supplementary files (Rummagene). Names were converted to human gene symbols, whatever the organism studied; row order is not kept.

Genes (67): CASP8, HSP90AA1, FASLG, IPMK, SIRT2, ITPK1, ID1, TERT, CFLAR, USP22, SLC39A7, DIABLO, MLKL, APP, FLT3, CDKN2A, STUB1, TRAF2, IDH2, ATRX, CD40, KLF9, BACH2, TRIM11, IDH1, EGFR, PLK1, HSPA4, MPG, LEF1, ALK, TNF, SPATA2, DNMT1, HDAC9, TNFRSF1A, RIGI, RNF31, TNFRSF1B, MYCN, OTULIN, TARDBP, BNIP3, ZBP1, TNFSF10, TNFRSF21, TLR3, RIPK1, MAPK8, CYLD, SQSTM1, BCL2L11, PANX1, BCL2, STAT3, SIRT1, MYC, GATA3, HAT1, FADD, AXL, RIPK3, SIRT3, MAP3K7, BRAF, FAS, TSC1
Column: Table_1.docx-0-Genes
Caption: Additionally, based on the results of previous studies on necroptosis, we identified 67 NRGs (**Supplementary Table 1**)  Click here for additional data file

Paper: PMC9395686
